Paper: PMC12747972
Source: Rummagene, which extracts columns of genes from supplementary tables. Genes are given as human symbols even where the study used another organism, and not in the table's order.

Column: 24954Supplementary_Materials_0407.docx-2-Gene_name; 24954Supplementary_Materials_0407.docx-3-Gene_name
Genes (7): TPPP3 FTH1 COL10A1 SPI1 CD40 FCN1 CTSS
